Paper: PMC11154762
Gene lists read by software from the paper's tables and supplementary files (Rummagene). Names were converted to human gene symbols, whatever the organism studied; row order is not kept.

Column: JCSM-15-1121-s001.xlsx-Supplementary_Table_3-Supplementary_Table_3_IVs_selection_steps_in_the_threshold_of_p_5E-08
Genes (18): CCL2, CCL27, CCL5, CSF1, CXCL1, CXCL9, HGF, IL10, IL13, IL16, IL17A, IL18, IL5, IL7, KITLG, MIF, TNFSF10, VEGFA

Column: JCSM-15-1121-s001.xlsx-Supplementary_Table_4-Supplementary_Table_4_IVs_selection_steps_in_the_threshold_of_p_5E-06; JCSM-15-1121-s001.xlsx-Supplementary_Table_11-Supplementary_Table_11_Results_of_main_analyses_in_the_threshold_of_p_5E-06; JCSM-15-1121-s001.xlsx-Supplementary_Table_13-Supplementary_Table_13_R2_and_F_statistics_of_IVs_in_relation_to_cytokines_and_growth_factors_in_analyses_B; JCSM-15-1121-s001.xlsx-Supplementary_Table_15-Supplementary_Table_15_Results_of_sensitivity_analyses_of_analyses_A; JCSM-15-1121-s001.xlsx-Supplementary_Table_16-Supplementary_Table_16_Results_of_reverse_main_analyses; and 3 more
Genes (25): CCL2, CCL27, CCL5, CCL7, CSF1, CSF3, CXCL1, CXCL8, CXCL9, HGF, IL10, IL13, IL16, IL17A, IL18, IL2, IL4, IL5, IL6, IL7, IL9, KITLG, MIF, TNFSF10, VEGFA

Column: JCSM-15-1121-s001.xlsx-Supplementary_Table_6-Unnamed_4
Genes (15): CCL2, CSF1, CSF3, CXCL1, CXCL8, IL10, IL13, IL17A, IL2, IL4, IL6, IL7, IL9, KITLG, VEGFA

Column: JCSM-15-1121-s001.xlsx-Supplementary_Table_10-Supplementary_Table_10_Results_of_main_analyses_in_the_threshold_of_p_5E-08; JCSM-15-1121-s001.xlsx-Supplementary_Table_12-Supplementary_Table_12_R2_and_F_statistics_of_IVs_in_relation_to_cytokines_and_growth_factors_in_analyses_A; JCSM-15-1121-s001.xlsx-Supplementary_Table_14-Supplementary_Table_14_Results_of_sensitivity_analyses_of_analyses_A
Genes (6): CCL2, CCL27, IL16, IL18, TNFSF10, VEGFA

Column: JCSM-15-1121-s001.xlsx-Supplementary_Table_19-Supplementary_Table_19_Expression_matrix; JCSM-15-1121-s001.xlsx-Supplementary_Table_19-Unnamed_1; JCSM-15-1121-s001.xlsx-Supplementary_Table_20-Supplementary_Table_20_Results_of_differential_expression_analyses
Genes (41): CCL11, CCL2, CCL27, CCL3, CCL4, CCL5, CCL7, CLEC11A, CSF1, CSF3, CXCL1, CXCL10, CXCL12, CXCL8, CXCL9, FGF2, HGF, IFNG, IL10, IL12A, IL12B, IL13, IL16, IL17A, IL18, IL1B, IL1RN, IL2, IL2RA, IL4, IL5, IL6, IL7, IL9, KITLG, MIF, NGF, PDGFB, TNF, TNFSF10, VEGFA
